Paper: PMC10098096
Source: Rummagene, which extracts columns of genes from supplementary tables. Genes are given as human symbols even where the study used another organism, and not in the table's order.

Column: fimmu-14-1125183.nxml--Gene_symbol
Caption: algorithms—MCC, MNC, EPC, Degree, EcCentricity, Radiality, Closeness, and Stress [16] ( Figure 3F ). **Table 3**  Hub genes are identified by 8 algorithms of cytoHubbaIL6APOESERPINE1CCL2APOA1SRCKRASBCL2L1ARF1PFN1WDR1MAP2K2PPP2R1AGSNRAB6AISG15ITGB4FASNFUSUTRNSMARCB1DDX3XACTB
Genes (23): ISG15 SRC MAP2K2 APOA1 SERPINE1 RAB6A FUS ITGB4 GSN PFN1 IL6 FASN ACTB PPP2R1A SMARCB1 ARF1 KRAS DDX3X APOE WDR1 BCL2L1 UTRN CCL2

Column: Table_1.xlsx-Sheet1-Symbols
Caption: the modified Rodnan skin score (MRSS), forced vital capacity (FVC), and so on ( **Supplementary Tables 5, 6**)  Click here for additional data file
Genes (254): BSG CD46 LY6G6C SAFB NCSTN MGAT4B OSMR DCBLD2 PRSS23 STEAP4 ITIH3 PGD ATG3 JUND RCN3 CHN1 MAT2A SCG2 TAF9B MDM4 LAD1 PLN PRSS12 PSMC3 PDK4 RARG ERI3 IRF2BP1 APOE COL6A2 ACTN4 LSM1 GPAA1 FBLN5 DDR2 NBEAL2 OLFML3 LPCAT3 TM7SF2 ALG12 IFI27 MFAP2 ZNF589 CCNL2 ASPN LMAN1 COXFA4L2 TRABD R3HDM2 ILK GSR CLIC4 MVD FXYD5 BBX CLEC2D LYVE1 KRAS FKBP5 BCAT2 FASN ACAA2 MFHAS1 CALCOCO1 BBLN ZBTB7A APOL1 IL17RC SMARCB1 APOA1 MARCO PSAT1 RXRB MYL9 MAP2K2 NADK PLXNB1 WDR1 S100A11 ISG15 ADISSP EHMT1 SERPINE2 ISYNA1 WBP11 THTPA LTBP4 PCYT1A ARPC4 TAP1 CD151 CRIP2 CASP2 POLR2E RRP9 SLC1A5 DEDD UTRN RAB23 USP5 LPAR3 HNRNPH1 GTF3C5 IL6 LSP1 KLHL12 SH3GLB2 UBA1 NR1H2 EML4 EPHX1 ARFRP1 NT5DC2 ZFP36L2 MS4A2 NT5M CLDN1 SLC25A1 SMTN KCNE4 IRF5 PHACTR1 DRG2 FSD1 TOM1L2 SCRG1 FBLN1 STK3 HMG20B TRIP10 MOCS3 SNAP23 GSN DDX51 LPL FAM169A PPIF SELENBP1 GAS1 EPHA4 SPTBN1 RBMS3 RCAN1 DGKA MCRS1 UBE2O PFN1 GPS1 ASPSCR1 SLC29A1 DDX3X FCGRT NPR2 MBNL2 RBBP9 NME4 ATP13A2 PKP3 SLC9D1 CCL2 TMEM222 ALDH3A1 RNF126 SRC ITGB4 HSF4 CRABP1 DAPK3 BRCC3 FRMD8 SERPINE1 CDC37 DCXR NAPA IGF2BP3 STC2 NAB2 CHI3L1 ZFPL1 SLC25A37 BRF1 DMPK BCL2L1 UQCRC1 HP1BP3 PLD3 TMED2 ZNF335 MAN1A1 TAGLN2 CNN2 RAB3D PLEKHA1 MFAP4 MLF2 FHL1 REEP2 TNXB RANGAP1 COPE SLC35A2 THNSL2 AKT2 BTBD2 C1orf54 RNFT1 FUS OSR2 USP6 RAB6A TP63 PCGF1 FLI1 TOLLIP LRP1 RAB40C IGFBP6 PPP4R2 RAB5C PPP2R1A AAAS SHMT1 TLK1 IL1RN ST6GALNAC4 TPSAB1 STIP1 ARF1 FH DRAP1 LRRC15 SIGMAR1 EMP3 PRSS8 STX5 DEF6 PGRMC1 CENPT AP2M1 GPX3 KCNK15 ANTXR1 CBX4 FADS3 ACTB LY6E VAMP3 CACNB1 CDH10 STMN2 DTNB MPRIP ATP11A CIZ1
